Paper: PMC12433006
Gene lists read by software from the paper's tables and supplementary files (Rummagene). Names were converted to human gene symbols, whatever the organism studied; row order is not kept.

Column: 13148_2025_1960_MOESM2_ESM.pdf-1-Annotated_Genes
Genes (13): BEND4 EMX1 FAM43A KREMEN2 LHX8 MATK OPLAH PER1 RAI1 TSPAN4 URAD USP44 ZNF529
